Gene lists read by software from the paper's tables and supplementary files (Rummagene). Names were converted to human gene symbols, whatever the organism studied; row order is not kept.

Genes (6): ACKR2 CENPX DIO2 DIO3 MAB21L3 UBA7
Column: CIN2022-3991870.nxml--Unnamed_0
Caption: ****  Number of selected features using RS and CRSACRSAD1D2D3D4D5D6D7D8D9D10

Paper: PMC8930228
